Paper: PMC12263902
Source: Rummagene, which extracts columns of genes from supplementary tables. Genes are given as human symbols even where the study used another organism, and not in the table's order.

Column: 42003_2025_8441_MOESM2_ESM.xlsx-Figure_4-Unnamed_1
Genes (16): AKR1B10, ARHGEF3, CDC27, DISC1, ENKUR, GCLC, JAG1, KCNJ1, LUC7L3, MAP3K1, MAP3K2, MCAT, MYB, NKAPD1, QSER1, RRP1B

Column: 42003_2025_8441_MOESM2_ESM.xlsx-Figure_7-Unnamed_1
Genes (8): ARHGEF3, CD163, IL10, JAG1, LUC7L3, MCAT, MRC1, MYB
